Paper: PMC11188179
Gene lists read by software from the paper's tables and supplementary files (Rummagene). Names were converted to human gene symbols, whatever the organism studied; row order is not kept.

Column: 12967_2024_Article_5396.nxml-Table_2-Epitope; 12967_2024_Article_5396.nxml-Table_4-Epitope
Genes (8): CD86 MCAM CD44 CD69 NCAM1 CD2 CD14 CD63

Column: 12967_2024_Article_5396.nxml-Table_6-Epitope; 12967_2024_Article_5396.nxml-Table_7-Epitope
Genes (7): CD8A CD19 CD14 CD4 CD24 CD2 CD9

Column: 12967_2024_Article_5396.nxml-Table_6-Epitope_1; 12967_2024_Article_5396.nxml-Table_7-Epitope_1
Genes (8): GP9 CD44 NCAM1 PTPRC ITGB1 PECAM1 SELP CD40

Column: 12967_2024_Article_5396.nxml-Table_6-Epitope_2; 12967_2024_Article_5396.nxml-Table_7-Epitope_2
Genes (8): CD69 CD63 F3 CD86 CD209 CD81 MCAM PROM1
